Paper: PMC2860948
Gene lists read by software from the paper's tables and supplementary files (Rummagene). Names were converted to human gene symbols, whatever the organism studied; row order is not kept.

Column: v1.xml-TABLE_2-Site
Genes (5): FMOD, HP, LTA, POMT1, TFF2
